Paper: PMC7755655
Gene lists read by software from the paper's tables and supplementary files (Rummagene). Names were converted to human gene symbols, whatever the organism studied; row order is not kept.

Column: fcell-08-605940.nxml--Parental_gene
Caption: and their respective target genes in thyroid carcinoma were evaluated by the starBase database (**Table 4**)  The expression correlation between miRNA and hub gene in thyroid carcinoma determined by the starBase databaseTP53GAPDHCTNNB1ACTBEEF2CCND1VEGFAJUNHNRNPKXPO1MDM2HNRNPA2B1NCBP2DHX9DICER1HNRNPDNCLDDX5YBX1PCBP2
Genes (13): PSD3 VPS35L RSL1D1 NEK6 GALNT17 PRKCI NUP214 LDLR PI4KA CSNK1G1 GPI DDX11 FAM53B

Column: fcell-08-605940.nxml--Hub_gene
Genes (20): VEGFA XPO1 CTNNB1 ACTB HNRNPA2B1 DHX9 NUCLEOLIN HNRNPK EEF2 MDM2 GAPDH NCBP2 HNRNPD CCND1 YBX1 DDX5 TP53 DICER1 PCBP2 JUN

Column: Table_1.DOCX-0-Target
Caption: genes of miR-605-5p and miR-876-3p, and 687 targets were finally found as listed in **Supplementary Table S1**  Click here for additional data file
Genes (687): SLC25A13 MBD6 PARP1 MYBBP1A LONRF1 SLC19A2 CCDC186 CRYZL1 SFT2D2 H3-3B INTS8 RPL35A RBFOX2 EXOC2 DUSP2 TRAF4 PIK3C3 RAB5B GJD3 HOXB9 MSI2 TIGAR KIAA1958 SLC38A2 CNEP1R1 AAR2 ANKRD11 ASPNAT RRM1 MBIP GXYLT2 NUP160 PTGIS SERP1 ZNF518B NIPA1 BAG6 AKT2 SRSF7 VPS35 ETNK1 EMC1 AGPAT4 RANBP10 CYLD TM9SF3 PXN DFFA ACVR2B PSMD7 ZFP62 MAGED1 JUN GUK1 ZNF281 DUSP16 SGK1 FECH TSC22D3 TUBB4B HOXA9 TUBB ZNF12 PLEKHH1 TTC9 DHX35 PCTP CNNM4 ADIPOR1 CRISP1 KDM1A KDM6B MYADM GTPBP8 NRARP EPB41 TNPO2 CAPN7 AASDH NDUFAF3 COL8A1 PCBP2 ZHX3 GREB1 HNRNPK NGRN NPTX1 ALYREF GLUL SNAP91 NF1 MANEA SCD STK38 POTEM SOX4 FNIP1 SPOPL AHNAK ANP32A SLC37A4 ATF2 ASAP1 CPD CECR2 SCRN1 CCNL1 BRWD1 PRRC2A BCL9 RNF4 GATAD2A IRS4 HIPK2 SBNO2 RAD54L2 NUCLEOLIN MACIR AMOT CBL RPL38 VAPA LIMD1 PARD3B MTERF4 KMT2D THRAP3 ADCK2 MCOLN3 VPS13A ARHGAP35 MTRF1L DDX46 SMOC1 ELP2 IFT81 PPP1R3E DRG1 GTF2A1 TBC1D9 YBX1 CELF1 EPHA4 GUF1 EGLN1 NUCKS1 PANK3 MRPS9 CAMK2B C1S PLD5 DDX39B ST6GALNAC1 CEP55 TPD52 LDLR NME8 GORASP2 CPEB4 GEN1 CACYBP BLOC1S3 VMA21 ROBO2 SFXN5 CDK15 SKIDA1 HIVEP2 ALDH3B2 LMBR1L DIAPH2 EIF1AD EIF3L NFATC2IP CRKL CLN6 PTOV1 KIF21A SON ITGA2B SDR39U1 PHF23 ATP13A3 HCFC1 PIP4K2B SMC1A ADNP2 NTN4 RERE PLRG1 ZSWIM6 TRAF1 RBBP6 EMD CBX2 TTLL12 AGAP3 CDK6 PSAP ILF3 SIRPA NDST3 DMWD GRSF1 SPOP SGMS1 ZBTB37 CNKSR3 ZBTB47 RBM28 DDX5 ELMOD2 TM9SF2 MLLT1 POLE TRIP12 SND1 IP6K1 CDK2 CNIH1 TP53 ACSL4 TCEAL1 STK4 ATN1 SGPL1 LPGAT1 VPS8 CLDN15 ELN NUMA1 DHCR24 DNAH3 UBE2F ANAPC16 ZNF354B PRKAA1 SPPL3 SEC16A SLC25A3 TNC TFAM MARCKSL1 AGPAT5 UBTF CBX6 PBRM1 CLIC4 ABCB7 COL25A1 RBM25 ESCO1 TNK2 RNF149 TJP1 LATS1 TPP1 HADHB RPLP2 IPO7 ATXN3 USP22 ITGA5 STX16 ZNFX1 LIN28B ATP1A1 TAF2 MBNL1 BRPF1 ZFP14 KATNBL1 TTC8 TES NT5E DYRK2 ETF1 LONRF3 MANBAL REV1 NANOS1 SLC38A7 PDE11A PCDHGC3 CD151 PTPRF DSC3 PPIA ENTREP3 MORF4L2 DIRAS1 ANKRD52 TRIM38 RBM41 ZFP36 ZNF740 KMT2A MDM2 TMEM177 KCNJ13 PEG10 E2F8 HEPH HIPK1 DROSHA IGF2BP2 PANK1 DNASE1L1 SESN1 FBRS MTPN CIRBP VGLL3 AMER1 RBM22 MASTL PLEKHA3 ACTC1 IP6K2 CNOT1 IVNS1ABP CTDSPL CPLX1 DCAF16 EFCAB14 DCAF10 SYNRG TMX2 CEBPD UBAP2L MAFG HOXB2 INHBA TLN1 PPP2R3A ZNF451 TRIM2 IKZF1 CENPH SDR9C7 H3C4 NOTCH2 EIF4A1 CCDC28A NR1D2 AMD1 DACH1 SLC7A1 TAOK1 ZNF784 HNRNPU BMPR2 PI4KB ORMDL3 OR9Q1 CLCC1 CACNA1E CALM1 DMRT2 SRCAP MYO5A TIMM17A TSC22D2 HNRNPD DHTKD1 ZMAT3 SERBP1 ATIC SDR42E1 ZNF678 LENG8 CTNNB1 BCOR ARPIN BCL2L11 FGFR2 CRTC2 WEE1 ABCD2 SP1 UBE2A BDP1 ANKFY1 SPCS3 ZDHHC21 UEVLD ROBO1 ACTB ARRDC1 PPP1R10 LRP4 TTLL9 RNF2 PLEKHG4 CRIM1 SIX4 KDM5C MIGA2 CAPZA2 PDXK VAMP7 TRIM71 RUBCN BBC3 HMGA2 BRMS1L HK1 AURKA SF3B2 SEC24D FBXO28 ARF5 KPNA6 BAHCC1 GLO1 HEXIM1 NCR3LG1 MDH2 CPSF6 TET3 DAAM2 TM4SF1 IGF2R ASB1 PHLDB2 FANCM YWHAE CCDC14 FBXO42 C21orf58 SLC30A1 EEF1D WASL RMND5A PAFAH1B1 XRN1 PNISR SF3B3 SAMD1 APP F11R C6orf62 AVL9 CITED2 CD9 POTEG TULP4 ACTN4 ZCCHC24 ZNF778 ARF1 SATB1 TEX30 H3-5 SEC63 MAPK8IP2 THUMPD1 SLC35E2B CDH4 XPO1 KLHDC3 ARL9 SRRM2 GAN SLC39A10 ANKRD33B WBP11 TMCO1 GPM6B XRN2 SHANK2 MYO10 TNKS2 SLC6A6 NAB1 LPCAT1 SNRPB SRSF9 BRD2 ZNF703 GGT6 MGRN1 ABL2 SLC38A9 CACNA1A MPRIP TRIM21 TNIP3 PLEKHA1 BCL11A DPP9 FRMPD3 INSRR NUDT16L1 MOSMO MTF1 MDM4 DCAF7 CHORDC1 HERC4 MSH2 CX3CL1 KAT6B SDC2 MME PHACTR2 ST8SIA2 NCBP2 SLC12A7 TMF1 DLG5 PCDHGA4 CEP85L SPINDOC SLIT2 LUM PTDSS1 PARD3 FZD4 SOS2 ABI2 NR2C2 ZNF507 ACIN1 TMEM65 FBXO21 PDE3B HMGN2 FJX1 HOXA13 SLC44A1 MPHOSPH9 ADAMTS5 RTN4 ARID1A FBXL19 SULF2 STARD8 CSNK1A1 PREX1 DLG1 TMEM64 DSN1 TPX2 VKORC1L1 RBM20 MECP2 NR2C2AP UROD ZBED6 DHX9 ZNF85 LCAT SLC16A1 MLEC CBX5 PSMD10 HES7 DSG2 FBXL16 SPATA20 PHF20L1 ZCCHC14 ARK2C IGF2BP1 POU2F1 CFAP97D1 PDLIM7 USP13 EEF2 ZNF207 NCAPD2 PRDM2 NBPF11 USP53 NAA50 GPR55 SPEN CIMIP6 SIN3A ATP6V0A2 ZNF609 ERRFI1 RPS6KA2 BRF1 DRAM1 MDC1 WNK1 NISCH EIF4G1 CCND1 KDM5A EVC NBR1 ZCCHC9 CADM1 GRB2 LYSMD4 SOD2 USP21 RCAN1 SIX1 CEP20 BTG1 ZNF217 GALNT3 TM7SF2 DYRK3 TMTC3 SETD5 STAT1 MTMR3 VEGFA COPS7B DDX3X UBQLN1 PPIC BUB3 ZBTB41 CALCOCO2 EIF4EBP2 ZBTB7A RAB14 PPP1CC RIMS2 ZNRF3 SYPL1 EDN3 SLC25A51 ARID1B RPL23 ACTG1 EPHB4 PRRC2B RGMA PIGP CENPQ YBX3 MAZ PVR RGMB HNRNPA2B1 HAUS5 NFIB CPEB2 RUNX1 ZNF724 VANGL1 EZH1 CANX NAV2 ZNF394 RPL14 GAPDH ZNF552 STIP1 TMEM170B PHC2 DUSP3 BPNT2 ARID5B S100A11 MCL1 SMARCC1 MYO9B ENTPD4 KLHL42 DYNLRB1 FASTK DICER1 ARL15 PODNL1 CAP2 NACC2 TWSG1 CERCAM KCTD20 BTF3L4 PRICKLE4 SECISBP2L MEGF8 PRR14L DEK KLHL15 DDX39A CTPS1 WDR82
